Gene lists read by software from the paper's tables and supplementary files (Rummagene). Names were converted to human gene symbols, whatever the organism studied; row order is not kept.

Genes (40): MAML1 E2F7 HEXIM1 CHMP3 MAST1 INTS1 GULP1 NCAPD3 CASKIN2 KLRK1 ATG9B CKAP5 NUDT4 RPP14 IL36B EXOC3 NIT1 XRCC4 FLOT1 PLXNA3 NMT1 ZNF10 ZNF544 PSD4 COL4A6 KCNIP3 LAMA5 ZNF169 GRSF1 PRDM15 ZNF710 INSIG1 PPP1R21 IL32 PARP10 ARTN SDSL OSBPL7 PADI4 DENND1A
Column: 41598_2022_23997_MOESM2_ESM.docx-0-Gene_name
Caption: p53 wild type (HCT-116) and p53 mutant (HT-29) colorectal cancer cells (Tables S1 and **S2**)  Supplementary Table S2

Genes (40): XRCC4 MAST1 EXOC3 PADI4 ZNF710 CHMP3 HEXIM1 ZNF10 CASKIN2 MAML1 IL32 KLRK1 ATG9B DENND1A CKAP5 ZNF544 INTS1 COL4A6 SDSL NIT1 FLOT1 PSD4 KCNIP3 PRDM15 NMT1 PARP10 GULP1 NUDT4 E2F7 OSBPL7 PPP1R21 GRSF1 ARTN PLXNA3 ZNF169 IL36B LAMA5 NCAPD3 INSIG1 HTD2
Column: 41598_2022_23997_MOESM2_ESM.docx-0-GENE_ID
Caption: p53 wild type (HCT-116) and p53 mutant (HT-29) colorectal cancer cells (Tables S1 and **S2**)  Supplementary Table S2

Genes (40): PEX10 SIRPA SNRPB TSPAN1 ZC3H18 ZNF619 NTN1 STAG3 MSRB3 ACBD4 PLAT ANXA7 TOMM40L STAT6 RNF115 GNE SAP25 UBD PRSS3 CRY2 TMPRSS9 TTC3 ZFP90 PLD6 EVI5L ST3GAL2 ZNF114 TPM4 NEDD1 ZNF3 DUSP4 MGARP ACSS2 ATR TMEM67 LPIN1 TBC1D3L HLA-A ZNF84 PRELID3A
Column: 41598_2022_23997_MOESM1_ESM.docx-0-Gene_name; 41598_2022_23997_MOESM1_ESM.docx-0-GENE_ID
Caption: differently among p53 wild type (HCT-116) and p53 mutant (HT-29) colorectal cancer cells (Tables **S1**)  Supplementary Table S1

Paper: PMC9668903
